Paper: PMC6136692 (part 2 of 2)
Source: Rummagene, which extracts columns of genes from supplementary tables. Genes are given as human symbols even where the study used another organism, and not in the table's order.

Column: pbio.2006092.s014.xlsx-Fig_5-Unnamed_10
Caption: of 1 round of IP. Data related to this figure can be found in **S1 Data**  All raw data used for quantification in this work.(XLSX)  Click here for additional data file
Genes (832): BTN3A2, ITPRIP, MARVELD1, ZNF282, SHE, DSEL, ZNF254, ATF7IP, ZNF436, TSTD1, ZNF880, QSOX2, KBTBD2, S100A6, FAM222A, BOD1L1, EPS8L1, ALG2, KIAA0232, USP34, HEG1, TEX2, DNAJC25, PAPPA, VIM, NCALD, INHBE, DENND3, HEATR6, CDK13, ZNF333, RHOBTB2, RIN2, GPR39, PRRX2, LTB4R, XRCC2, MARVELD3, THUMPD2, SLC45A4, MAP3K4, HLA-B, CALML4, MAP3K11, RANBP6, GINS3, BIRC6, MAML2, EEPD1, ZC3H6, MAGI1, NOP2, FOXD1, BAHCC1, FLT4, FEN1, ANKRD12, S1PR2, USF3, PIP4K2A, CNKSR3, GSPT1, KIAA0513, BCL9, TRIOBP, ADAP2, PINK1, ADAMTS2, GAB1, TCF20, TAF6L, AGPAT5, TNS4, KIF3B, EXOSC6, TNRC6A, SLC29A4, CDC34, PRDM8, KLHDC7A, MRPL45, DNASE1, RDH13, KCNA5, MAML3, KLF7, SMIM15, ZNF532, SIN3B, PCLO, MYH11, SZT2, RPUSD2, ZNF746, PLEKHO1, FOXD3, DHX32, UBP1, TTL, AMOTL1, IRS1, TNFRSF13B, CRACDL, CEP85L, COQ5, LPAR2, ZBTB45, DAPK3, KLHL22, ZNF362, APOLD1, B4GALT5, CD248, SFPQ, CLCC1, NLRP1, DGKQ, MOGS, SLC27A2, ZNF154, KCTD14, GCOM1, FBXL19, VHL, CRACD, ZNF485, SLC37A3, PPARA, PIK3R4, SLC34A2, GORASP2, CD99L2, KANK1, UNC13B, EBP, REV3L, TAF12, RAI1, PDAP1, NSD2, DNAJC3, TMED8, DUSP18, GOSR1, PODXL, KCTD21, ALKBH1, LMBR1, ZNF836, ZNF462, ANKRD17, SLC51A, DGCR2, SGO1, AGAP1, BTG1, CLSPN, CIRBP, SEMA4C, GPR183, SLC26A2, OLFML1, CEP68, PIGG, ZFHX3, HS3ST1, MUC16, ZNF493, ANP32E, ZMYND19, BLTP2, SLFN13, ZNF273, TAF15, KPNA6, CENPL, MUCL3, MYO10, HIPK2, DMAC1, SHARPIN, ZNF800, DSE, MCPH1, LRIG2, ZNF430, ATP2C2, CHD6, NAALADL2, FAAP20, HLA-E, SOWAHB, SEMA3D, ATF5, KPNA1, MC1R, MINDY2, ZNF792, EHD4, LRIG3, PCDHB4, INTS11, AFF1, SP8, CCDC57, RAD23B, MSL1, TMEM51, SPATA2, TNRC18, TP53BP1, CRK, SLC2A1, ICMT, PLCG1, HOOK2, RBFA, HLA-C, TUT7, ORAI2, USP31, TBCD, EME2, TEX264, SLMAP, BORCS5, EPHA4, FOXO3, TLE1, GGPS1, STARD9, NUP50, SIRPA, HCAR1, KIAA0408, FOXK2, BRCA1, HIVEP2, NMT1, ZBTB8B, UQCC4, IFT54, ZFHX2, REL, ZNF808, ZNF292, FAF2, PGCKA1, PVR, TBX3, DESI2, ZNF518A, ACACB, TMED1, CUEDC1, CYTH2, MX1, CDYL, ZC3H18, KCNJ8, AURKA, CLDN9, SHB, NPLOC4, IDO1, FAHD2A, C1orf210, IRGQ, ZNF586, TRIM11, MPRIP, RNF213, HPS3, RBM6, PPIL4, ELK4, TRIM65, ZNF548, ERCC6, LIG3, ADCY3, LGALSL, DHCR24, KLHL9, KANK2, ZNF175, LRRC8C, CHST7, DENND11, XIAP, TBC1D2B, PHRF1, RALGAPA2, RORC, HSPA1A, FAHD1, MS4A14, RAP2A, CTDP1, PARD6G, ATXN1, IRF2BP2, RAB11FIP5, ZNF107, TRIM32, E2F3, PDCD11, ZNF718, POLE3, ZNF343, SRF, IGSF10, SALL2, TRAF3, GPATCH2L, BRCA2, TIPE3, LRRC37B, RASSF6, ARID4B, ENOSF1, ZNF275, GAS1, PIK3CG, CEMIP2, SNX29, INPP1, GABPB1, CCSAP, ZNF415, COA8, SETBP1, ATAD5, STUB1, KIAA0930, ZBTB21, TIAL1, CHMP6, DECR1, BLM, ITGA5, PCDHA12, LUC7L3, ZNF710, ADNP2, NDUFC2-KCTD14, ZNF570, ST3GAL1, HIC1, C21orf58, LMTK2, UBL3, CHRNB1, MFHAS1, BRF1, IVD, INHBA, DRC3, AAK1, CCDC8, ARIH2, FGFBP1, ZNF264, ATG2B, TRIB3, TMC8, CLMN, NRDE2, SNRK, TULP4, GPAT4, TINAGL1, MYL9, PCDHA4, GSPT2, MITF, MARCKS, EXO5, THAP12, TRIB1, ILDR1, SLK, CRTC1, PCDH18, CILP, CHKA, ABO, ADIPOR2, ZFP3, ZNF714, TANC2, SYNC, FRAT1, KIAA1586, KDM6B, TP53I13, BICC1, KTI12, BRWD3, ZNF317, RPL7L1, ZNF77, TLR2, TSC22D4, CBX6, SIX5, TCEANC2, HDHD3, ZNF544, GEMIN7, DOT1L, MRPL57, PCDHAC2, SLC25A29, SYNPO2, AP5S1, MTERF2, ELOA, CPTP, HSP90AA1, ZNF703, AHR, CSF1, CSNK1D, PLVAP, B4GALNT3, AKAP8, FBXO5, TUBB4B, SLCO5A1, ZNF620, NOD1, CSNK1G2, TTC28, B3GAT3, CBX2, VCPIP1, TFAP2C, HROB, C2orf81, MRPL32, C2CD4D, CIITA, CLCN3, RETREG2, NDST1, SELENOI, H2AC25, PCNX3, ZNF471, ERCC6L, CST3, ARID2, AEBP1, SYNJ2, KBTBD11, CSRNP1, DCAF1, GALNT6, DNAJB1, ARHGEF15, ZNF630, ATP5MF-PTCD1, INVS, INHBB, ZNF211, PHLDB2, CWC22, RAB9A, KANTR, NUDT19, EXT1, BNC2, PTGFRN, TGFB3, ZNF550, KLHL26, BTN3A1, ATP7B, EPHB3, KMT2C, DNMT3A, SCGB3A1, CTNS, EP400, OSBPL2, NR1D2, PIGU, ZNF596, MSRB1, LRP10, HSPA1B, TOP1, ARHGAP30, GOT1, SACK1D, SETD5, RBM7, ACOT2, PLK3, ZNF622, CDK5R1, PRRT3, SOBP, MUC5B, B3GNT8, C18orf54, MRTFB, SVEP1, SATB1, GALNT7, BCCIP, MATCAP2, POGLUT1, ZNF132, ZSWIM3, DUSP16, PPP1R9A, PGAM5, NAT1, ACADSB, TRIM38, USP51, BHMT2, CDS1, PEX13, ZMIZ1, VWF, TEDC1, NSL1, KMT2D, RSPO3, LCOR, IPO9, MUC20, CLDN8, ING1, ZNF593, TSPYL2, UVSSA, ZNF320, NFIA, ARHGAP23, ZNF43, PDGFA, TJAP1, FAM53B, NUMA1, EPPK1, CHD7, CENPF, ZNF860, CDR2L, HRH1, EVC, GORAB, SMARCA4, AGK, GAREM1, ZNF613, PITX1, DLG5, SMIM10L2A, ZNF619, PKD1, ZNF732, XRRA1, C1QC, SLC29A3, SLC66A2, HSCB, SLC9A8, BRI3BP, KCTD7, TCIM, CAMSAP3, SPOUT1, CLDN4, NR2F2, SLF2, LATS2, EIF4EBP1, MSANTD3, DDX28, PLEKHA6, ZNRF3, PARP14, RNF41, ZNF507, MPEG1, CLDN5, JPH1, NKAPD1, SLC9A9, ZNF45, ZNF503, SMAD3, QRICH1, JAM3, SRCAP, PALM, HELB, ERCC5, MOB3B, GNA12, PPP2R5B, FKRP, PLXNC1, CCDC136, STRN3, DTX4, LRRC14, SERPING1, BCL2, XPO6, ARMCX2, SHANK2, DOLK, BLTP3A, NLRC5, ZNF419, PTGR3, TSHZ2, CHMP4B, NAV1, RGS12, MARS2, MACC1, OSER1, GNA13, CDH5, PPP1R13B, NDN, VANGL1, SFTPC, C3orf80, CAPRIN2, TRMT61B, KLHL2, TRAPPC12, TMEM140, TSPAN10, DIS3L, CTIF, FBXO17, N4BP1, LARS2, DYRK1A, MPST, TLR4, ZNF454, IRF2BP1, INF2, PLAGL2, PRDM11, ZNF567, ZNF81, TMEM131L, OGFOD3, PCDHA13, KLF9, NADK2, ZNF780A, CCDC71L, FYCO1, OTUB2, PHACTR2, F2RL3, MAPKBP1, RNF182, GBA2, SLFN11, ZNF865, SLC25A26, ZNF197, SIPA1L3, APC, ACKR2, RILPL2, SUMF2, CCDC126, GPC6, YTHDF1, ZBTB2, PWWP3B, ZNF212, KIAA1328, SLC41A1, CCDC107, TSC1, UPF3A, LRRC47, TES, NPR1, MED18, SDR39U1, ZMYM1, ADAMTS8, ZNF48, ARHGEF39, BHLHE41, ABR, YBEY, PCED1B, GJA4, ACOT13, LYPD6B, ZNF79, IRAG1, TGFB1I1, GPT2, TCP11L2, FZR1, PLCL2, FOXM1, GASK1B, BRD10, C16orf54, ZBTB47, BCL2L13, SMAD1, ZNF138, KIAA1671, L3MBTL2, FLRT2, FOXB1, SLC60A1, ZEB1, PYGO2, ZBED5, C6orf120, IRS2, KANSL1, PXMP4, SPON1, TIGD6, ABHD6, POLR2D, TROAP, WDR33, SYTL2, CSRNP2, RARA, DDHD1, ZYG11A, DNHD1, TNFRSF11A, KIAA1549, KLF5, SYS1, FITM2, ELL2, AP2A2, ATG4A, CORO2A, CHML, ANKRD9, PARP9, STIM2, ITPRID1, MUL1, ZNF182, KLHL12, SLC12A8, UBXN10, ZNF711, MTHFSD, BYSL, LYST, IP6K2, SPART, LIF, TNK2, ANKMY1, MUC4, STIM1, THAP11, TBC1D16, PCDHA10, TNFRSF10C, CALML5, ZKSCAN5, NLRC3, URB2, SLC52A2, ERCC6L2, AP5B1, REST, PCDHGB3, PIAS4, CBY1, TRAF4, SHPRH, NLGN2, ZNF557, WDR91, BCORL1, EXOG, SRPK1, SLC12A9, DAB2IP, EID3, ANTXR1, ADGRL2, CELSR2, CX3CL1, ST14, SH2D4A, PCID2, ZBTB49, ASXL2, RPP25, GAPT, ZNF500, TMEM127, SLC24A1, LMLN, SH3BP5, TIAM2, ITGAL, U2AF2, NUPR1, PDE5A, NOTCH1, ANKIB1, CD83, RTN3, ZDBF2, ASNSD1, VSTM2L, PRRC2B, ZNF468
